Source: Rummagene, which extracts columns of genes from supplementary tables. Genes are given as human symbols even where the study used another organism, and not in the table's order.

Genes (7): ABCC11 CDA GAPDH GLI1 GLI2 GLI3 SAMHD1
Column: ijms-21-05084.nxml--Gene
Caption: (GAPDH) and calculated using the Pfaffl method [52]. Primers are listed in Appendix A (**Table A1**)  Primers used in this studyGAPDHGLI1GLI2GLI3SAMHD1CDAABCC11

Paper: PMC7404064
